Paper: PMC6056687
Gene lists read by software from the paper's tables and supplementary files (Rummagene). Names were converted to human gene symbols, whatever the organism studied; row order is not kept.

Column: fmicb-09-01588.nxml--Primers
Genes (13): B2M, CCNB1, CCND1, CDH1, CDH2, CDK2, CDKN1B, CXCL8, IL10, IL1B, SNAI1, SNAI2, TGFB1
